Gene lists read by software from the paper's tables and supplementary files (Rummagene). Names were converted to human gene symbols, whatever the organism studied; row order is not kept.

Genes (5): KRT1, KRT3, KRT4, KRT5, KRT7
Column: 41467_2022_31228_MOESM6_ESM.xlsx-SupTable4_Pub-Complexity_x; 41467_2022_31228_MOESM5_ESM.xlsx-SupTable2_Pub-Complexity_y
Caption: transferred into recipients followed by immunization with ovalbumin-derived SIINFEKL antigen (Ag) plus costimulation (Fig. **4**)  Supplementary Data 4

Genes (6): KRT1, KRT3, KRT4, KRT5, KRT7, KRT9
Column: 41467_2022_31228_MOESM5_ESM.xlsx-SupTable2_Pub-Complexity_x
Caption: skew towards domain gain and open reading frame (ORF) gain in Ag+Costim groups (Fig. 2g)**3**  Supplementary Data 3

Genes (5): KRT1, KRT3, KRT4, KRT5, KRT9
Column: 41467_2022_31228_MOESM4_ESM.xlsx-SupTable1_Pub-Complexity_y
Caption: Ag+Costim groups (Probability > .9, Percent-spliced in (Psi) difference > 0.05 or <−0.05) (Fig. **2**)  Supplementary Data 2

Paper: PMC9209503
